Paper: PMC9148954
Gene lists read by software from the paper's tables and supplementary files (Rummagene). Names were converted to human gene symbols, whatever the organism studied; row order is not kept.

Column: fonc-12-861392.nxml--Gene
Caption: CCL22, CH25H, OLR1, MIAT, BATF, IKZF3, TRARG, ACSL6, C11orf21, GTSF1, APOL1, CD1C, and LINC00158 (**Table 2**)  Fifteen genes from LASSO analysisTRARG1ACSL6C11orf21GTSF1CD74APOL1OLR1MIATBATFLAG3CCL22CH25HCD1CIKZF3LINC00158
Genes (13): ACSL6, APOL1, BATF, C11orf21, CCL22, CD1C, CD74, CH25H, GTSF1, IKZF3, LAG3, OLR1, TRARG1
